Paper: PMC4712481
Source: Rummagene, which extracts columns of genes from supplementary tables. Genes are given as human symbols even where the study used another organism, and not in the table's order.

Column: 13023_2016_384_MOESM1_ESM.docx-0-Non-Syndromic_Ichthyosis
Genes (34): ST14, GJB4, LIPN, CYP4F22, KRT10, GBA1, SUMF1, STS, AP1S1, ALOX12B, PEX7, GTF2H5, SPINK5, ERCC2, SNAP29, ALDH3A2, GJB3, VPS33B, ABCA12, PHYH, KRT2, NSDHL, PNPLA1, MBTPS2, ERCC3, KRT1, ABHD5, GJB2, TGM1, CLDN1, ALOXE3, EBP, NIPAL4, POMP

Column: 13023_2016_Article_384.nxml--Target_gene
Caption: Tables **1**  Clinicopathological findings in autosomal recessive congenital ichthyosis (ARCI) patient groupNIPAL4ALOX12BCYP4F22TGM1ALOXE3ABCA12/
Genes (6): ABCA12, NIPAL4, ALOX12B, TGM1, CYP4F22, ALOXE3
